Paper: PMC9095668
Gene lists read by software from the paper's tables and supplementary files (Rummagene). Names were converted to human gene symbols, whatever the organism studied; row order is not kept.

Column: 41531_2022_317_MOESM1_ESM.docx-4-Nearest_gene
Caption: Fourteen of 4**1**  Supplementary_materials
Genes (24): ABCA7, ACE, ADAM10, ADAMTS1, APOE, BIN1, CASS4, CD2AP, CLU, CR1, ECHDC3, EPHA1, FERMT2, HLA-DRB1, INPP5D, MS4A2, NYAP1, PICALM, PTK2B, SLC24A4, SORL1, SPI1, TREM2, WWOX

Column: 41531_2022_317_MOESM1_ESM.docx-5-Nearest_gene
Caption: Fourteen of 4**1**  Supplementary_materials
Genes (79): ASXL3, BAG3, BIN3, BRIP1, BST1, C5orf24, CAB39L, CAMK2D, CD19, CHD9, CHRNB1, CLCN3, CRHR1, CRLS1, CTSB, CYRIB, DLG2, DNAH17, DYRK1A, ELOVL7, FAM171A2, FAM47E, FAM47E-STBD1, FBRSL1, FCGR2A, FGF20, FYN, GAK, GALC, GBF1, GCH1, GPNMB, HIP1R, HLA-DRB5, IGSF9B, INPP5F, IP6K2, ITGA8, ITPKB, KCNIP3, KCNS3, KPNA1, KRTCAP2, LCORL, LRRK2, MAP4K4, MBNL2, MCCC1, MED12L, MIPOL1, NOD2, NUCKS1, PAM, PMVK, RAB29, RETREG3, RIMS1, RIT2, RNF141, RPS12, RPS6KL1, SATB1, SCAF11, SETD1A, SH3GL2, SIPA1L2, SNCA, SPPL2B, SPTSSB, STK39, SYT17, TMEM163, TMEM175, TRIM40, UBAP2, UBTF, VAMP4, VPS13C, WNT3
